Paper: PMC13733329
Source: Rummagene, which extracts columns of genes from supplementary tables. Genes are given as human symbols even where the study used another organism, and not in the table's order.

Column: mmc2.xlsx-SupplData01_RNA_DifferentialExp-GeneSymbol
Genes (857): ATP2B1, BCL2A1, CENPA, MARCHF9, PMEPA1, POLR1G, CES3, ICAM1, PLXNA3, RHBDL3, SLC43A1, KCTD11, PODXL, RND1, STRIP1, S100A6, WDR54, CTDSP1, AXIN2, REEP2, IGFBP3, RASL11A, TPGS1, ALDOC, HMGN4, IRS1, IGFBP6, KCNJ16, FLRT2, NPTXR, COL5A1, EHD2, SEC14L4, HPGD, BRSK1, PC, TP53I3, KRT80, RHOBTB1, PCK2, RHOF, PTPRK, NARF, DNAJA1, AJM1, AMD1, MFNG, HLA-E, KRCC1, PMP22, LPCAT1, SMAD6, CDCP1, DARS1, EFHD2, SGK1, PITPNC1, JCAD, FBXL8, STRIP2, KNDC1, TMEM156, ELF3, DHRS3, JUN, IL31RA, DCBLD2, ACSS1, EPOP, BTG1, P3H2, SIX5, CFAP300, GBE1, MXD4, TRPT1, CTCF, DHX36, MNT, PDLIM2, KDM3A, H4C8, ASPHD1, AGR2, LMNA, MYADM, DLC1, SYTL5, ADORA2B, CORO2B, EIF1, TFPI2, TM4SF1, ULK1, LMNTD2, TSPAN5, CFAP263, LCN15, TCAF2, SPDL1, NEDD9, PDK4, SERPINB9, CAVIN1, HES7, FBXO17, TAF9B, PAM, USP47, RSPO3, NFKBIE, MUC1, CLDN2, ALOX12B, CFAP36, HES1, SLC20A1, TBC1D2B, DAPK1, RIOK3, KRT19, SLC22A3, HAGHL, SOX9, CIB1, TRIB1, ONECUT2, STK17B, STC2, ARHGEF40, PIGW, PGM2L1, RACGAP1, TNFAIP3, GINS1, MCRIP2, SHB, PHLDB2, MNMIP1, DEPDC7, ETV4, HOXB9, FLT4, KCNC3, CAMKK1, TBC1D8, HPS3, CCND1, MARCHF4, SYNC, DUSP1, DPYSL2, CENPO, ITGB6, NUP62, FAM111B, FBXO41, TMC7, ISG20, PKD1, VCAN, FOXO1, FLRT3, N4BP3, EFNA3, MAFF, MOAP1, BCL2L2, NDRG1, SLC16A4, PFKL, KYNU, SYT13, SHH, FADS3, SORBS3, PLAGL1, TPM1, COL27A1, TNFSF15, PEDS1, TLE1, PNPLA2, TUBA1A, PLEKHA6, INA, VSIR, GPR146, RTKN2, TMEM92, VEGFA, FRMD5, TBC1D22A, SLC6A8, ZC3HAV1, STEAP3, SLC3A2, LY6E, INSIG2, HSPH1, KRT81, LIMD1, RAP1GAP2, PPP2R5B, ATP6V1C2, GLI2, BNIP3L, CDCA8, CNTNAP2, PHETA1, ATP2A3, DBF4, SF1, NFIX, HACD2, PLOD1, CCDC68, CARMIL1, TCIM, UPK1B, PIGZ, PKP3, NOXA1, BCAS1, RIN1, RNF187, AK4, PNRC1, MT1F, PHLDB1, SNAP25, E2F8, PLK2, SLC40A1, CEMIP, F2RL1, MAPT, SMAD7, KCTD9, FGF2, SAMD11, UPK1A, TP53INP2, SGO2, GYS1, SPOCK1, TRIM31, FBXL16, VGLL4, ANKRD33B, ETS2, POLL, POU5F1, CCDC184, SLC2A3, ID2, DLGAP5, ERGIC1, ITGB3, MYC, GRAMD4, PIK3AP1, GALNT18, HNF4A, RELB, LIF, SLC45A1, AJUBA, ARL4C, C3orf18, ALPK2, HERPUD1, PPL, PALMD, METTL26, ARSB, NCF2, CENPN, CLSPN, CPEB2, EPHA2, PYGL, ST8SIA4, PALLD, UBTF, RNPEPL1, HABP2, HYAL3, IER5L, FBXO27, PIM2, P4HTM, NCKIPSD, ASPNAT, NHERF2, EPHA4, ESAM, RAB3D, BAAT, ITGA11, ACSS2, UGT2B7, MID1, SLC27A3, SPPL2B, P4HA3, FAM216A, SULF2, ATF3, JAG1, SEPHS2, CITED2, RAP2B, KIAA1549L, CA8, RGS20, HK2, APLN, ALKBH5, PPIG, SEMA4B, SCARB1, CYB5B, RAB39B, FAM171A1, ANKRD37, ANKZF1, C11orf24, MICALL2, ARLN, BCAT2, ADH6, PLAUR, SELENOW, CCNG2, ATF7IP, RBCK1, PTPRH, QSOX1, ERRFI1, CLEC2B, MXI1, TFPI, AURKB, B4GAT1, KDM4B, KRT7, AURKA, CHPF, FOS, LMO7, RAB26, SFXN3, NR1D2, SERPINA6, ZSWIM4, GATA4, TPM2, PRODH, ANKRD1, PBXIP1, CEBPD, ASPM, FSTL4, FOXS1, DNAJB4, BCL2L11, SKA3, SKIDA1, RARA, GNPDA1, CCDC88B, PPP1R13L, SLC2A6, ADGRF4, C11orf86, SPAG4, B4GALT4, SPECC1, PSD4, CABLES1, POFUT4, CDC42EP3, AXL, ATOH8, IFNGR2, EEPD1, SLC9B2, ZNF579, SHISA3, RAB27B, C17orf113, GATA6, TRIB3, SNTB1, GIPR, RAB6B, P4HA1, ANGPTL4, RGS11, SLC30A1, ADAM19, HSPA1A, MPHOSPH8, TNFRSF21, OAZ2, BHLHE40, TMEM45A, GGT7, ENC1, RTN4RL2, ATF4, KPNA3, FA2H, TBX3, CSTB, BCKDK, EPHA7, OPRL1, INCENP, PNMA2, P4HA2, ID3, HASPIN, KCNK5, RASSF7, PLCE1, DUSP5, SBK2, EVI5L, ADM, PHLPP1, CDC42EP1, EDN1, GLRX, KANSL3, CLMN, FAM131C, SLC48A1, ZNF467, PPP1R9B, GPAM, COX20, KANK4, NFIL3, TAPBP, TMEM74B, TGFB1, DUSP14, EFNA1, CA9, TGFBR1, SRGAP1, UBE2O, ATP1B1, PGK1, EDARADD, LRP4, SLC4A3, MTUS1, IL13RA1, AKAP12, PDZD8, EGR1, JUP, FUT8, SYNPO2, DDA1, GPS2, SIM2, GPT2, NLGN2, DOCK2, PPP1R16A, ORAI3, SLN, DDIT3, LTBP2, KIF4A, ALKBH8, ANKRD50, CD55, GPRC5B, SESN2, KANK3, TGFBI, GLTP, THY1, B4GALNT4, CARD10, P3H3, PALD1, KSR2, SLC2A1, PTGES, FAM13A, CPLX2, IER3, MPI, BAMBI, ZNF395, TMEM158, ABCA12, WBP1, RRAGA, SMOX, HK1, XYLT1, MATCAP1, ZDHHC7, ITGB4, NOL3, XPNPEP1, COL4A2, SKIL, LDHA, GCAT, PPP1R15A, ITGB5, KITLG, KIF18A, LHX8, PFKP, SLC7A11, EPOR, SLC1A1, DDX3X, ABCA7, CA12, DMTN, CDT1, C1QL1, PKDCC, EIF4A2, GPRC5A, ZBTB1, BIN1, GNG11, BIRC3, IDH2, S1PR2, CHAC1, TBC1D7, FURIN, INAVA, ZNRF3, EFNA5, ZFP36L2, DIPK2A, CYP26B1, ENOX2, PHC2, VEGFC, MAFK, CXXC5, FGFR3, NEK6, WSB1, MAP2K1, KIF15, ETS1, MGAT5B, DPYSL4, CHORDC1, PDGFRA, VWA1, SLC9A2, SLC39A10, COL4A1, FADS2, ANXA4, LACTB2, MFAP3L, BHLHE41, KCNQ5, IL11, LFNG, CYP3A5, HIF1A, UGT2B10, FSTL1, ABHD8, FAM219A, HILPDA, CYP1B1, CKAP2L, RNF24, UGT2B15, APOL2, BICC1, CSGALNACT1, ENO1, CEP295, DDIT4, KANK2, EHF, PGAM1, RTL8C, ULBP1, ZBTB25, NETO2, SIAH2, LRFN4, TSC22D3, SLC25A45, SOX4, EML1, YTHDF1, CDH6, PPFIA4, LDLRAD4, DHRS13, CXCL16, MARCKS, NIPAL4, UPP1, CD24, NRG1, PLIN2, RHPN1, OSBPL10, CCDC9B, SLCO4A1, LTBP4, GLIS2, RNF122, PGM1, NGLY1, PDGFB, CAV1, SLC26A2, OBSL1, PLEKHA2, FKBP5, LOXL2, TPI1, CCNB1, A4GALT, CALCR, BNIP3, PPP1R3C, PLEK2, FTH1, SYNGR1, MORC4, PDK1, CPPED1, KIF23, ALDH1A1, TSC22D4, ZNF503, MIDEAS, MCM10, SMARCD1, CKB, TGM2, CAP2, TLE6, CYP2S1, NUAK1, HSPA1B, ATOSB, NTRK3, ZBTB40, DNM3, INSL4, TMPO, CNKSR2, ID1, SCARA3, CAPN12, CCNYL1, ARL4D, SLC16A3, CARMIL3, ENO2, FYB1, SEMA3C, TGFB1I1, EPS8, DCDC2, TFEC, SPRY1, IVNS1ABP, TPX2, GINS3, CCN5, SERPINB1, MCM6, COL6A1, GTSE1, SYNDIG1, SLC25A42, FAM107B, CLDN1, PLCXD1, BARX1, SLC2A12, ADGRG1, CDCA2, SAP30, THEM6, EML2, OPN3, GDPGP1, AHDC1, IGFBP4, LZTS2, UTP15, KCNH1, UBE2L6, GASK1B, SMTN, TOB1, FAM162A, RTN4R, CDK18, LNPK, ZFP36, GRINA, TCF7L1, SYDE1, TENM3, OPTN, TAP1, TRAM1, PNKD, SACK1D, BUB1B, RIN2, SOCS6, ERO1A, EGLN3, CCDC85B, PLEKHH3, CCDC107, INPP4B, NFKB2, C8orf58, MT1X, CYB5R3, TNFAIP2, PRICKLE2, HCN2, TUFT1, SEC61G, NFE2L3, CDH2, VANGL1, COL1A1, WDR43, FLOT2, SBK3, TNFRSF10B, PKM, KIF20A, TFRC, CNN2, GPI, PLOD2, HPCAL1, RHOB, PLA2G4A, SLC7A5, AACS, BCAR3, VAMP1, CBX4, SYT12, URB2, THBS1, MDGA1, NIPAL3, RNF207, SIRT1, CCDC80, NEB, ECH1, RHOU, SYNGR3, SNX33, DOK3, VASH2, MMD, GEM, MTSS1, NEIL1, TNIP1, GAL3ST1, PCDH9, HMOX1, IQGAP2, GDF15, EPHB2, ARRDC2, PPRC1, SLC36A1, KIFC2, CAMK2N1, SP9, TRNP1, VGLL3, POP1, TTYH2, PADI2, FITM2, IFFO2, SOCS5, NEFL, DOCK10, CCL20, APOL1, TM7SF2, PRKAG2, GALNT10, RHBDL1, DNTTIP2, MTMR10, CP, TP63, GAPDH, MVD, PFKFB4, CKAP2, LOX, ENTPD7, STC1, PTP4A2, RNF43, MAP3K14, TRADD, HNF1A, RBPMS, ZNF581, NR0B1, AMIGO2, UHRF1, IL1R1, MCCC1, CCAR1, ADM2, MAML2, RAPGEF1, DLG4, FBXL15, RIMKLA, FAM222B, LMBR1L, EFR3B, RIPK4, NFATC2, PPT2, INAFM2, OSGIN2, SLC29A4, LBHD1, SERPINE2

Column: mmc2.xlsx-SupplData01_RNA_DifferentialExp-Ensembl_ID
Genes (856): LBHD1, RNF207, FAM219A, AMD1, HPGD, HMOX1, SPAG4, NFKBIE, PDGFB, SHISA3, APOL2, HNF4A, EVI5L, NCKIPSD, IDH2, ARL4D, CITED2, GCAT, MAPT, CNTNAP2, TPM1, TSC22D3, NDRG1, CSGALNACT1, CHPF, ZNF503, VAMP1, IER3, SBK3, ALKBH8, RGS20, CENPO, ALPK2, ZBTB40, TCAF2, UPK1A, ATF3, EPOR, TRIM31, KCNH1, RAB26, TGFB1, PKD1, SLC43A1, KIF20A, LRP4, VGLL4, PPP1R16A, MFNG, WDR54, THEM6, RIN2, SEC14L4, PFKL, GLRX, MATCAP1, LPCAT1, CHORDC1, UHRF1, MNMIP1, ZNRF3, ICAM1, DIPK2A, CP, ATF7IP, SF1, TRAM1, CXCL16, SNTB1, CABLES1, SIX5, PBXIP1, IER5L, P4HTM, BAAT, PLCE1, HSPH1, TM7SF2, ZNF579, KCNK5, TAF9B, RAP2B, QSOX1, COL5A1, IGFBP6, PPP1R15A, DDA1, LMNA, MFAP3L, UPP1, FOXS1, MOAP1, ZNF467, SACK1D, CSTB, ZBTB1, CCAR1, OSBPL10, SEC61G, ATP2A3, FAM111B, HPS3, GPAM, ANXA4, CAPN12, TAPBP, FAM162A, GALNT18, SIM2, LOXL2, POLL, PCK2, SMAD7, NUAK1, PGM1, NR0B1, NEK6, INAVA, MARCHF9, GYS1, GDF15, AURKB, LIMD1, MAP2K1, SEMA4B, ADGRF4, KIFC2, RBCK1, KANK3, JUP, SHH, KDM3A, PLCXD1, UPK1B, ITGB3, FLRT2, TRIB3, PHLDB2, POLR1G, FSTL4, TAP1, ONECUT2, UGT2B10, SLC7A11, C8orf58, ATP2B1, INPP4B, SLC2A1, CPEB2, ID3, HIF1A, PIGZ, GTSE1, PAM, PLIN2, SLC40A1, HERPUD1, EIF4A2, STEAP3, ZC3HAV1, RBPMS, GLIS2, CDC42EP3, CCDC68, ITGA11, SLC2A3, TNIP1, RASL11A, AHDC1, EPOP, CA8, TMC7, IGFBP3, COX20, RAPGEF1, ATOH8, PTP4A2, C17orf113, MXI1, SLC16A3, FADS2, KITLG, LNPK, FAM107B, FURIN, THY1, CAMKK1, TGFBR1, MIDEAS, MCM6, CYP26B1, RAB3D, MCCC1, OPRL1, PLA2G4A, CTDSP1, NEDD9, RNF24, SEMA3C, ANKRD50, MCM10, ID1, INCENP, SLC26A2, PC, OBSL1, PALD1, PIGW, ARHGEF40, STC2, ERO1A, TMEM158, ZBTB25, ENO2, GPI, IL11, TLE6, SLC2A12, DCBLD2, FOXO1, DDIT4, FSTL1, SEPHS2, CA12, STC1, BIN1, AKAP12, EHD2, EPHA2, TCIM, EGLN3, NEB, FOS, TMEM156, TMEM92, ADM, DUSP5, PPP2R5B, BCAS1, SYNDIG1, SLC29A4, CNKSR2, JAG1, MID1, FKBP5, HES7, TNFSF15, CARMIL1, ACSS2, PRICKLE2, EDN1, WSB1, RGS11, E2F8, TNFRSF21, HCN2, KCTD9, GINS1, DBF4, KRT80, PPP1R9B, DARS1, NFIL3, GASK1B, FBXL16, MT1X, KIF23, MTUS1, GDPGP1, XYLT1, SELENOW, FLOT2, CDK18, SFXN3, EPHB2, CALCR, PMEPA1, SYNPO2, KANK2, ZFP36, GNPDA1, DDIT3, BCL2L11, SNAP25, NEIL1, PPT2, PYGL, KIF4A, ADH6, SLC22A3, MVD, NOXA1, OPTN, APLN, AJM1, FAM131C, ADAM19, SPDL1, TENM3, HABP2, MXD4, CNN2, PGAM1, MGAT5B, PPP1R13L, SLC9A2, SLC9B2, SLC36A1, ECH1, CIB1, GLI2, PKP3, SOCS5, EML1, LOX, H4C8, BUB1B, CYP1B1, TPX2, ENO1, MNT, FAM222B, KYNU, RAP1GAP2, INA, PALMD, RTN4RL2, MUC1, EFNA1, TNFAIP2, CAVIN1, HES1, SCARA3, TP53I3, CCNYL1, ALDH1A1, CDT1, ETV4, TFEC, ANKRD33B, PTPRH, IFNGR2, CPLX2, CD55, MAFF, EDARADD, MDGA1, FAM171A1, DAPK1, RHOF, SPRY1, HNF1A, SMARCD1, DNTTIP2, CKB, BARX1, DHRS13, IL13RA1, TBC1D8, ARSB, ENTPD7, STRIP1, P3H3, PPIG, SLCO4A1, DNM3, ORAI3, GIPR, PRODH, FAM13A, ELF3, PODXL, TMEM74B, GPS2, RNPEPL1, CYB5B, AJUBA, CA9, VANGL1, SLC6A8, PPRC1, SPPL2B, WDR43, NRG1, GNG11, KCNC3, FITM2, UTP15, TSC22D4, LFNG, DUSP14, REEP2, TRADD, PGM2L1, DHX36, KDM4B, UGT2B15, PDGFRA, EHF, ERRFI1, TGFBI, ITGB4, ZNF581, CORO2B, CLEC2B, CAP2, TP53INP2, MYADM, TMPO, TBX3, PDZD8, JUN, ATF4, WBP1, P4HA3, PFKFB4, PADI2, CAV1, PALLD, PHLPP1, SLC25A42, BRSK1, RAB27B, ESAM, HMGN4, ENC1, IL1R1, LZTS2, POU5F1, PLK2, CES3, ATP1B1, MYC, INSIG2, MORC4, GPRC5B, IFFO2, KCNQ5, UBTF, SLC16A4, SOX4, FBXL15, CFAP263, DOCK2, VCAN, EFNA5, PLXNA3, PLEKHA2, CCNG2, SESN2, FA2H, SERPINE2, ENOX2, NCF2, KNDC1, LY6E, CENPA, HYAL3, MMD, ALKBH5, OAZ2, N4BP3, BAMBI, RTKN2, GEM, CDH2, TSPAN5, KRT7, PNPLA2, PLEK2, TPGS1, RASSF7, MTSS1, CPPED1, CDH6, BNIP3L, CD24, AACS, SKIDA1, BCL2L2, CCND1, ETS1, CCL20, KANK4, GPRC5A, GRINA, PHC2, SIAH2, RTL8C, DLC1, PNKD, MAP3K14, ALOX12B, GALNT10, ATOSB, ASPHD1, TP63, ITGB6, SGO2, MAML2, SLC39A10, SKIL, RIPK4, SMTN, FBXO17, SLN, ADM2, NEFL, PNRC1, TFPI, PLAUR, NR1D2, RHBDL1, TUBA1A, FBXO27, HK2, AXL, ZFP36L2, GAPDH, IRS1, CCDC184, DOK3, METTL26, THBS1, BNIP3, OSGIN2, CAMK2N1, NTRK3, PPFIA4, CCDC107, LDLRAD4, SYDE1, SMAD6, CYP3A5, FGFR3, SYNC, SLC20A1, LMBR1L, PNMA2, KRT19, OPN3, PPL, SIRT1, SLC25A45, EGR1, PLOD1, ANKRD37, F2RL1, SYTL5, BTG1, LMO7, DPYSL4, ETS2, GLTP, CLMN, HPCAL1, IL31RA, VEGFA, PMP22, RNF187, HSPA1B, PCDH9, TRNP1, NFATC2, BCAR3, HK1, APOL1, SP9, ASPM, RAB6B, ZNF395, LACTB2, RELB, LTBP2, PLOD2, RHOBTB1, VASH2, BHLHE40, IQGAP2, ASPNAT, IVNS1ABP, ARL4C, TCF7L1, GPT2, SERPINA6, MARCKS, UGT2B7, GGT7, HSPA1A, NETO2, ANKRD1, GINS3, COL4A1, ID2, RHPN1, AXIN2, CCDC85B, AMIGO2, NIPAL4, DDX3X, CFAP36, BCKDK, BIRC3, ITGB5, CCDC88B, VGLL3, ADORA2B, SOX9, RSPO3, RRAGA, PITPNC1, TBC1D22A, DNAJB4, CDC42EP1, UBE2O, GAL3ST1, B4GALNT4, MPI, CYP2S1, TOB1, TM4SF1, RNF43, PPP1R3C, NUP62, EML2, CARMIL3, ANGPTL4, TNFAIP3, LIF, BHLHE41, PLAGL1, MAFK, FBXO41, TUFT1, KIAA1549L, EPHA7, LTBP4, POFUT4, CKAP2, CCN5, CDCA8, KRT81, SRGAP1, POP1, LRFN4, TLE1, COL1A1, A4GALT, ACSS1, CKAP2L, SORBS3, ADGRG1, VWA1, RTN4R, SLC1A1, SLC4A3, BICC1, BCAT2, C1QL1, PDK4, VEGFC, DOCK10, COL4A2, DNAJA1, SAP30, RARA, ABCA7, ULBP1, NFKB2, PLEKHA6, CFAP300, TBC1D2B, CDCP1, COL27A1, PEDS1, LMNTD2, NIPAL3, CTCF, TFPI2, ABHD8, KCNJ16, TPM2, UBE2L6, HOXB9, JCAD, MTMR10, VSIR, CDCA2, KIF15, S1PR2, SCARB1, CLDN2, SOCS6, SKA3, TGFB1I1, B4GALT4, ARRDC2, NFIX, RHOU, COL6A1, SULF2, MCRIP2, RIMKLA, AURKA, ANKZF1, SLC7A5, ARLN, GATA6, ERGIC1, PDLIM2, ABCA12, SYT12, SNX33, HILPDA, DHRS3, SLC48A1, PIM2, EFNA3, CXXC5, PSD4, SPOCK1, SGK1, RAB39B, PTGES, MPHOSPH8, LDHA, CEP295, EFHD2, SBK2, RHBDL3, NOL3, TPI1, TFRC, EEPD1, MT1F, GBE1, HACD2, ST8SIA4, DCDC2, HAGHL, RIOK3, PGK1, PHLDB1, GRAMD4, C11orf24, NHERF2, B4GAT1, ATP6V1C2, TNFRSF10B, DPYSL2, SYT13, STK17B, SLC30A1, RND1, IGFBP4, ALDOC, FRMD5, BCL2A1, ULK1, DUSP1, AGR2, PKM, GPR146, RNF122, SERPINB9, AK4, NFE2L3, FLRT3, NGLY1, C11orf86, FAM216A, KRCC1, XPNPEP1, PFKP, FADS3, PTPRK, TGM2, CEBPD, DLGAP5, KPNA3, CYB5R3, CLSPN, RIN1, YTHDF1, FLT4, FBXL8, EPS8, NARF, CCNB1, SLC2A6, CARD10, CLDN1, FGF2, TRPT1, ZDHHC7, PRKAG2, P3H2, PLEKHH3, EIF1, USP47, P4HA1, INAFM2, LCN15, PHETA1, KIF18A, KSR2, S100A6, C3orf18, TTYH2, CEMIP, PIK3AP1, RHOB, SPECC1, SMOX, CCDC80, SYNGR3, CCDC9B, HASPIN, NLGN2, CHAC1, NPTXR, TMEM45A, KANSL3, PDK1, MICALL2, MARCHF4, LHX8, SLC27A3, FUT8, GATA4, DLG4, ZSWIM4, DMTN, SLC45A1, SLC3A2, P4HA2, EFR3B, KCTD11, FTH1, RACGAP1, INSL4, URB2, ISG20, HLA-E, SYNGR1, DEPDC7, SAMD11, CBX4, STRIP2, SERPINB1, CENPN, PKDCC, EPHA4, FYB1, TRIB1, SHB
